Source: Rummagene, which extracts columns of genes from supplementary tables. Genes are given as human symbols even where the study used another organism, and not in the table's order.

Genes (8): ETV6 FLT3 GATA1 KIT NOTCH1 RAD21 TET2 WT1
Column: 41467_2024_Article_45691.nxml-Table_1-Gene

Genes (62): AIF1 ATP5MC1 ATP5MC3 AZU1 C1QBP C1QTNF4 CALR CCT2 CENPF CFD CLEC11A CSF3R CYTL1 DNPH1 DUT EEF1B2 ELANE ENO1 FABP5 FBL GSTP1 GYPC H2AZ1 HMGB2 HMGN2 HSP90B1 HSPD1 HSPE1 IGLL1 IMPDH2 LDHA LDHB METTL26 MGST1 MPO NME1 NME4 NPM1 NPW NUCB2 PAICS PCLAF PDIA6 PHB1 PPA1 PPIB PRDX2 PRMT1 PRSS57 PRTN3 RANBP1 RPL23A RPS17 RPS18 SERBP1 SMIM24 SRM STMN1 TPI1 TRH TUBA1B TYMS
Column: 41467_2024_45691_MOESM4_ESM.xlsx-t_8_21_Blast_and_LSC_signature-Unnamed_1

Genes (38): ACSM3 ARID5B C2orf66 CBX4 CD69 CPA3 CXCL8 GADD45A GATA2 GDF11 H1-0 H2AC20 HBA1 HBB HDC IL5RA JUN KLF2 LGALS1 LMO4 LTB MAP3K8 MARCKSL1 MS4A3 MS4A4E MT2A MTSS1 NTRK1 PLIN2 RGS2 S100A10 S100A6 SOX4 TCN1 TPSAB1 TPSB2 TXNIP VIM
Column: 41467_2024_45691_MOESM4_ESM.xlsx-t_8_21_Blast_and_LSC_signature-Unnamed_2

Genes (606): A1BG AAK1 ACSM3 ACTB ADAM17 ADAM28 ADAM8 ADD1 ADGRE5 AFF4 AGO4 AHNAK AHR AKAP13 AKAP17A AKIRIN1 AKIRIN2 ALOX5 ANAPC16 ANKRD12 ANKRD28 ANTXR2 ANXA1 ANXA11 ANXA2 ANXA6 AP1B1 AP1S2 AREG ARF1 ARF6 ARGLU1 ARHGAP45 ARHGEF1 ARID1B ARID5B ARL4A ARL8A ARPC3 ARRB2 ARRDC3 ASAH1 ATF3 ATF4 ATG16L2 ATP2B1 ATP2C1 ATP6V1G1 ATP8B4 BBC3 BHLHE40 BIN2 BIRC2 BNIP3L BPTF BRD2 BRI3 BSDC1 BTG1 BTG2 BZW1 CA5B CALCOCO2 CALM1 CAMK1D CAPN2 CAPNS1 CAPZA2 CARD19 CASP8 CAV1 CCDC59 CCDC69 CCL3L1 CCL5 CCND3 CCNI CD164 CD37 CD44 CD52 CD53 CD55 CD63 CD69 CD74 CD82 CD83 CD9 CD99 CDC14A CDC42 CDC42EP3 CDC42SE1 CDKN1C CDKN2D CDV3 CEBPA CEBPB CEBPD CELF2 CENPC CFP CHD2 CHP1 CIRBP CLDND1 CLEC2B CLIC1 CMTM6 CNOT1 CNST COMMD6 COQ10B CPEB4 CPPED1 CRBN CRIP1 CRIP2 CSF1 CSGALNACT2 CSRNP1 CST3 CSTB CTNNB1 CTNNBL1 CTSB CXCL2 CXCL3 CXCL8 CXCR4 CYLD CYTH1 CYTIP DAPK1 DAZAP2 DBI DDAH2 DDIT3 DDIT4 DDX17 DDX24 DDX3X DDX5 DDX6 DENR DIPK1B DNAJC1 DSTN DUSP1 DUSP22 DUSP5 DYNC1I2 DYNLL2 DYNLRB1 EFHD2 EIF1 EIF1B EIF5 ELF1 ELMO1 EMP1 EMP3 EPS8 ETFB EVI2B EZR FAM117A FAM91A1 FCER1A FDX1 FHL1 FLNA FMNL1 FNIP1 FOS FOSB FOSL2 FOXP1 FRMD8 FTH1 FTL FXYD5 GAB1 GABARAP GABARAPL1 GADD45B GAS7 GATA2 GATAD1 GBP2 GCC2 GGA1 GGNBP2 GIMAP2 GLS GMFG GNAI2 GNAS GNB2 GOLIM4 GPBP1 GPSM3 GSN GUCY1A1 GUSB H1-0 H1-10 H1-2 H1-3 H1-4 H2AC11 H2AC14 H2AC20 H2AC6 H2AC8 H2AZ2 H2BC21 H2BC4 H2BC5 H2BC7 H2BC8 H3-3A H3-3B H3C10 HACD1 HCST HEATR5B HEBP2 HECA HERPUD1 HERPUD2 HGF HHEX HIF1A HLA-B HLA-C HLA-DMA HLA-DMB HLA-DQA1 HLA-DQB1 HLA-DRA HLA-DRB1 HLA-E HLX HMGN3 HNRNPA0 HNRNPUL1 HPGDS HSBP1L1 HSD17B11 HSPA5 HSPG2 ID2 IDS IER2 IER3 IER5 IKZF2 IL10RA IL3RA IL5RA INPP5D IQGAP1 IRF1 IRF2BP2 IRF7 IRS2 ISG20 ITGA5 ITGA6 ITGAE ITGAX ITM2B ITM2C ITPRID2 JMJD1C JOSD1 JUN JUNB JUND JUP KDELR1 KDM5B KDM6B KHDRBS1 KLF13 KLF2 KLF3 KLF4 KLF6 KLF7 KLF9 KMT2E KRAS LACTB LAPTM4A LAPTM5 LCN6 LENG8 LEPROT LEPROTL1 LGALS1 LIMD2 LIMS1 LITAF LLPH LMNA LPGAT1 LRP10 LRRFIP1 LRRFIP2 LUC7L3 LY6E LYN LYZ MAF MAF1 MAFF MAFG MAML2 MAP1LC3A MAP1LC3B MAP2K3 MAP3K8 MAPRE1 MARCHF2 MAX MBNL1 MBNL2 MBOAT7 MCL1 MCUB MDM4 MED13L MEF2D MEX3C MGME1 MGST3 MIDN MIS18BP1 MORF4L1 MS4A3 MS4A6A MT-ATP8 MT-CO1 MTPN MTSS1 MTURN MXD4 MYADM MYH9 MYL12A MYL6 MYLIP MYO1G N4BP2L2 NABP1 NBL1 NCF4 NCOA3 NDFIP1 NDRG1 NECAP1 NECAP2 NEU4 NFKBIA NFKBID NFKBIZ NHERF2 NPC2 NPTX2 NR3C1 NR4A1 NT5E NTAN1 OGT OSTF1 OTUD1 PAIP2 PAK2 PAPOLA PBXIP1 PCBP1 PCMTD1 PDCD4 PDE4B PDGFC PDLIM1 PEAK1 PECAM1 PER1 PFDN5 PHF1 PHF19 PHF20 PIK3IP1 PIM1 PIM3 PLEKHO1 PLIN2 PLK3 PLP2 PLXDC2 PNISR PNO1 PNRC1 PNRC2 PPDPF PPP1CB PPP1R15A PPP1R18 PPP1R2 PRELID2 PRKAR1A PRMT2 PRNP PRXL2C PTGER4 PTMA PTP4A2 PTPN14 PTPN6 PTPRC PTX3 PYCARD R3HDM4 RAB37 RABAC1 RAC1 RAP2B RASGEF1B RASGRP2 RASSF1 RB1 RBM7 RBPMS RCSD1 RESF1 RGCC RGS10 RGS18 RGS2 RHBDD2 RHEX RHOA RHOB RHOC RHOG RIN3 RIOK3 RIPK2 RIPOR2 RNASEK RNF10 RNF125 RNF130 RNF145 RNH1 RNMT RNPEPL1 RPL36AL RRBP1 RSRP1 S100A10 S100A11 S100A16 S100A4 S100A6 S1PR4 SAMHD1 SARAF SAT1 SAT2 SBDS SCARB2 SCPEP1 SDE2 SEC11A SEC61B SELENOK SEPTIN11 SEPTIN7 SERPINB6 SF1 SF3B1 SH3BGRL SH3BGRL3 SH3GLB1 SIGLEC6 SLC2A3 SLC38A2 SLC45A3 SLC6A6 SLC75A1 SLC9D1 SMARCA2 SMIM26 SMIM3 SOCS3 SOX4 SP100 SPINK4 SPTAN1 SPTBN1 SQSTM1 SRGN SRP14 SRP19 SRSF5 SSBP2 STAM STAT3 STING1 STK17B STK4 STMP1 STX11 STXBP5 SUB1 SUMO1 SYAP1 SYF2 TACC1 TAF7 TAGLN2 TAMALIN TARS3 TAX1BP1 TESPA1 TFPI TIMP1 TINAGL1 TLE5 TLN1 TMBIM1 TMEM167B TMEM219 TMEM44 TMOD3 TMSB10 TMSB4X TP53I3 TP53INP1 TPM3 TPM4 TPP1 TPPP3 TPSAB1 TPSB2 TRAF3IP3 TRIM13 TSC22D1 TSC22D3 TSPO TSTD1 TUBA1A TUBB4B TUBB6 TXN TXNIP TYMP TYROBP UBALD2 UBB UBC UBE2B UBE2D2 UBE2D3 UBE2F UBE2Q2 UBE2R2 UBE2S UCP2 USF2 USP12 USP15 VAMP2 VAMP3 VAT1 VIM VMP1 VPS29 VSIR WASF2 WDR13 WHRN WSB1 YBEY YPEL2 YPEL3 YPEL5 YTHDC1 YWHAH YWHAZ ZBTB16 ZBTB20 ZBTB43 ZBTB7A ZEB2 ZFAND2A ZFP36 ZFP36L1 ZFP36L2 ZNF581 ZNF609
Column: 41467_2024_45691_MOESM5_ESM.xlsx-G1_cell_LSCBlast_marker_genes-Unnamed_0

Genes (319): ABCE1 ACAT1 ADRM1 AGTRAP AHCY AIF1 AIF1L AKR1A1 ANP32A APEX1 APRT ATIC ATP5F1A ATP5F1B ATP5MC1 ATP5MC3 ATP5MF ATP5MJ AZU1 BID BOLA3 BZW2 C12orf57 C1QBP C1QTNF4 CALR CCDC85B CCNB1IP1 CCND1 CCT2 CCT3 CCT4 CCT5 CCT6A CCT7 CCT8 CD320 CDCA7 CDK4 CENPV CFAP97 CFD CHID1 CKLF CLEC11A CLNS1A CMSS1 CNBP COA4 CORO1A COX5A COX6C CSF3R CTSC CYC1 CYTL1 DDX18 DKC1 DLK1 DNPH1 DUT EBNA1BP2 EBPL EEF1B2 EIF3G EIF3L EIF4B EIF4EBP1 EIF5B ELANE ENO1 EPRS1 ERH EXOSC5 FABP5 FAM162A FARSA FBL FKBP4 GAPDH GCSH GGCT GNL3 GPATCH4 GPI GSTP1 GYPC H2AZ1 HADH HDDC2 HMGA1 HMGN2 HNRNPA1 HNRNPA1L3 HNRNPD HNRNPDL HNRNPM HNRNPR HSP90AB1 HSP90B1 HSPD1 HSPE1 IDH2 IFITM3 IFRD2 ILF3 IMP4 IMPDH2 ISOC2 KIT LAPTM4B LARS1 LDHA LDHB LMAN1 LRPPRC LRRC75A LSM7 MACROH2A1 MATK MCRIP2 MDH1 MDH2 METTL26 MGST1 MICOS10 MPO MRPL12 MRPL20 MRPL3 MRPL4 MRPS18C MRPS26 MRPS34 MRTO4 MZT2B NAA10 NAA38 NAP1L1 NASP NBEAL1 NDUFAB1 NDUFAF2 NDUFAF8 NDUFB11 NDUFB2 NDUFS6 NHP2 NIFK NME1 NME4 NOP14 NOP56 NOP58 NPM1 NPM3 NPW NUCB2 NUCKS1 NUCLEOLIN ODC1 PA2G4 PAICS PARK7 PARP1 PCLAF PDCD5 PDIA3 PDIA6 PGAM1 PGK1 PHB1 PHB2 PHPT1 PLAC8 PLIN3 PLPPR3 PPA1 PPIA PRDX1 PRDX3 PRKDC PRMT1 PRSS21 PRSS57 PRTN3 PSMA5 PSMB8 PSME1 PSME2 PSMG4 PYURF RAN RANBP1 RCN1 RNASEH2B RPL10A RPL11 RPL12 RPL13 RPL13A RPL14 RPL15 RPL17 RPL18A RPL19 RPL21 RPL22 RPL22L1 RPL23 RPL23A RPL27 RPL27A RPL28 RPL29 RPL3 RPL30 RPL31 RPL32 RPL35 RPL36 RPL36A RPL37A RPL38 RPL4 RPL41 RPL5 RPL6 RPL7 RPL7A RPL8 RPL9 RPLP0 RPLP1 RPLP2 RPP40 RPS10 RPS11 RPS12 RPS13 RPS14 RPS15 RPS15A RPS16 RPS17 RPS18 RPS19 RPS2 RPS20 RPS21 RPS23 RPS24 RPS25 RPS26 RPS27A RPS28 RPS29 RPS3 RPS3A RPS4X RPS5 RPS6 RPS7 RPS8 RPS9 RPSA RPUSD3 RSL1D1 RUVBL1 SBNO1 SCCPDH SERBP1 SFXN4 SLC25A1 SLC25A3 SLC25A5 SLC25A6 SLIRP SMIM24 SNRPA SNRPD1 SNRPD3 SNRPE SNRPF SOD1 SRM SRP72 SRP9 SRSF3 SRSF9 SSRP1 STOML2 SYNGR1 TESC TIMM13 TIMM8B TM7SF3 TMEM107 TMEM70 TOMM22 TOMM40 TPI1 TRAP1 TRH TRIM28 TUFM UBA52 UBL5 UQCC2 UQCR10 UQCRH UQCRQ UROS VDAC1 VDAC3 XRCC5 XRCC6 YBX1 YWHAB
Column: 41467_2024_45691_MOESM5_ESM.xlsx-G1_cell_LSCBlast_marker_genes-Unnamed_1

Genes (687): AAK1 ABCC1 ABCC4 ACBD3 ACSL4 ACSM3 ACVR1B ADK ADSS2 AGPAT5 AHCYL1 AHNAK AK6 ALOX5 ANKRD28 ANTXR2 ANXA1 ANXA2 AP1B1 ARGLU1 ARHGAP15 ARHGAP18 ARHGAP5 ARHGEF1 ARHGEF12 ARHGEF6 ARID3B ARID5B ARIH1 ARL15 ARL4A ARL8A ARMCX3 ARPP19 ARRDC3 ASCC3 ATF3 ATG12 ATP1A1 ATP2C1 ATP6V0A1 ATP6V0A2 ATP9A ATXN2 BATF BAZ2B BBC3 BCAT1 BCL2L11 BEX4 BIRC2 BLTP3B BLVRA BMAL1 BMP2K BNIP3L BPTF BRD4 BRD9 BROX BSDC1 BTG1 BTK C21orf58 C2orf66 CAB39 CACNA2D4 CALCOCO1 CALM2 CALU CAMK1D CAMTA1 CAP1 CAPZA2 CASP3 CAST CASTOR2 CBLB CBX3 CCDC28A CCDC71L CCDC82 CCSER2 CD109 CD164 CD226 CD44 CD55 CD63 CDC14A CDC42EP3 CDK11A CDKAL1 CDKN1C CEBPB CENPU CHD7 CHPT1 CHST2 CIRSR CITED2 CLCN3 CLDND1 CLEC2B CLIP1 CLK1 CMIP CMPK1 CNBP CNIH1 CNIH4 CNST COBLL1 COPA CPA3 CPPED1 CRACD CRBN CREBRF CRPPA CRTC3 CSF2RB CSNK1A1 CTBP2 CTNNA1 CTNNBL1 CUL3 CXCR4 CYFIP2 CYSLTR2 DAB2 DAPK1 DBN1 DCUN1D3 DDI2 DDX21 DDX24 DDX39B DDX5 DDX6 DENND4A DHRS3 DHX36 DHX40 DLGAP4 DNAAF2 DNAH8 DNAJB9 DNAJC15 DNAJC9 DUSP8 DYNLRB1 DYNLT1 EEIG2 EHMT1 EID1 EIF1B EIF2AK1 EIF2AK3 EIF2S1 EIF3J ELAVL4 ELF1 ELK3 ELMO1 ELOB ENDOD1 ENTPD4 EPB41 ERF ERG ESAM ETS2 EWSR1 F2R FAM107B FAM110A FAM117A FAM3C FBXO11 FBXO30 FBXW11 FCER1A FDX1 FER FERMT2 FKBP8 FNDC3A FNIP1 FOS FOSL2 FOXC1 FOXN3 FOXO3 FOXP1 FTH1 FYN FYRD1 GABARAPL1 GABPB1 GALC GALNT1 GATA1 GATA2 GBP2 GBP5 GGA1 GINM1 GLO1 GLRX3 GMPR GNAQ GNG2 GNG5 GNPTAB GNS GPRC5C GTF2I GTF3C4 GTPBP4 H1-0 H1-4 H2AC15 H2AC20 H2BC15 H4C3 HACD1 HBP1 HBS1L HDC HDGFL3 HERC1 HERPUD1 HGF HGS HHEX HIF1A HLA-E HMBOX1 HMG20B HMGA1 HMGB1 HNRNPA0 HNRNPA3 HNRNPH1 HNRNPR HNRNPU HOOK3 HP1BP3 HPGD HPGDS HSP90AA1 HTATIP2 ICAM2 IDS IFNGR1 IGF1R IL18R1 IL33R IL4R IL5RA IL6ST IL7R IMPA1 INO80C IP6K1 IQGAP2 IRAG2 IRF2BP2 ITGAV ITGB1 ITPRID2 IVNS1ABP JAK1 JARID2 JMY JOSD1 JUN JUND KANSL1 KCNK6 KCTD7 KDM7A KIAA1586 KIAA1958 KIF13B KIF5B KIFAP3 KLF6 KLF9 KLHDC2 KLHL24 KLHL6 KMT2C KRABD5 KTN1 L3MBTL3 LACTB LAPTM4A LARP1B LEPROT LGALS1 LGALS3 LIMS1 LMAN1 LMBR1L LMNA LMO4 LRATD2 LRP6 MACF1 MACO1 MAF MAGED1 MAGED2 MAML2 MAP1LC3B MAP4K4 MAP4K5 MARCHF3 MARCHF5 MARCHF9 MARCKS MARCKSL1 MAST4 MBNL2 MBOAT2 MCM3AP MCM7 MCU MECP2 MEIS2 MESD MFGE8 MFSD12 MGAT4B MGAT5 MGME1 MIB1 MICAL2 MICU1 MINPP1 MLLT11 MLLT3 MOB1B MORF4L2 MOSPD1 MPHOSPH8 MPP1 MRFAP1 MRPS6 MS4A2 MS4A3 MS4A4E MS4A6A MSI2 MSRA MT-ND5 MTCH1 MTURN MXI1 N4BP2L2 NAA50 NAMPT NARF NBAS NDEL1 NDUFA5 NDUFA6 NDUFB4 NDUFS5 NDUFV2 NFATC2IP NFIL3 NMT2 NPC1 NR4A1 NR4A3 NRBP1 NSD3 NT5C3A NTRK1 NUCKS1 OCIAD2 OGA OGFRL1 OSER1 OST4 P2RX4 P2RY1 PABPC4 PAG1 PAK2 PALM2AKAP2 PCNT PDCD4 PDGFC PDLIM5 PDXDC1 PET100 PFDN2 PGAP1 PGM2L1 PHACTR2 PHACTR4 PHF1 PIGA PIK3CA PKIG PLAT PLCG2 PLEKHA5 PLEKHF2 PLEKHM3 PLIN2 PLK3 PLPP5 PMAIP1 PMEPA1 POGK POMP POU2F1 PPIB PPP1CB PPP1R15A PPP1R16B PPP2R5A PRDM8 PRKAB1 PRKACB PRKD3 PRKX PRNP PRRC2C PSAP PSEN1 PSMA7 PSMD2 PSME4 PSTPIP2 PTK2 PTTG1IP RAB30 RAB32 RAB33A RAB4A RALA RALGDS RAP1B RAP2B RAPGEF2 RASSF8 RB1CC1 RBM39 RBMS2 RBPJ RBX1 RC3H1 RC3H2 RCN1 RDH10 REEP5 RERE RESF1 REXO5 RGS12 RHBDD2 RHEX RHOBTB3 RHOC RHOH RHOQ RICTOR RIPOR3 RNF10 RNF130 RNF168 RO60 RPL36A RPS27L RPS6KC1 RRBP1 RSBN1L RTF1 RUNX2 RUSC2 S100A10 S100A13 S100A6 S1PR1 SAFB SAMSN1 SARAF SCD SDCBP SDF2L1 SEC11A SEC22C SEC23A SEC61B SEC61G SEC62 SELENOK SENP6 SEPTIN2 SEPTIN7 SESN3 SETD2 SETD5 SF1 SF3B1 SFPQ SGIP1 SGMS1 SHPRH SIGLEC6 SINHCAF SIPA1L1 SKIL SKP1 SLC18A2 SLC25A24 SLC25A33 SLC2A1 SLC35G2 SLC39A10 SLC39A8 SLC45A3 SLC4A7 SLC66A2 SLC6A6 SLC7A11 SLC9D1 SLCO5A1 SMAD5 SMAP1 SMARCE1 SMYD3 SNAP23 SNX18 SNX5 SORBS1 SOS1 SOX4 SPCS3 SPINT2 SPNS1 SPRY1 SPTBN1 SQSTM1 SRGN SRSF4 SRSF5 SRSF8 SRSF9 SSBP2 SSBP4 STAB1 STAG1 STAM STAT3 STAU1 STIP1 STK17B STK4 STMP1 STON2 STX11 STX18 STX3 STXBP3 STXBP5 SUCO SUPT5H SVIL SVIP SYCP2L SYNJ2 TAB3 TAF11 TAF1D TAF7 TAL1 TAX1BP1 TBC1D15 TCAF1 TCF12 TCF25 TCP1 TCP11L2 TDG TES TESPA1 TET1 TET2 TFPI TGIF1 THOC2 TLE4 TLN1 TM9SF3 TMED2 TMEM140 TMEM165 TMEM59 TMSB4X TNFAIP8 TNIK TNRC6B TOP1 TP53INP1 TPSAB1 TPSB2 TPSD1 TPT1 TRIM24 TRIM33 TRIO TRIP12 TRPV2 TSC22D1 TSPYL2 TSPYL4 TSSC4 TTC19 TUBA1A TXNL4A UBB UBC UBE2B UBE2D2 UBE2E3 UBE2H UBE2I UBE2K UBR4 UBXN4 UFM1 UGT2B11 ULK1 UQCR11 USP34 USP47 UXT VAMP4 VAT1 VWA5A WASF1 WDR26 WEE1 WIPF1 WIPI2 WNK1 WRN WWC3 XIRP2 XPC XRCC5 XRN1 YARS1 YBX1 YPEL2 YPEL3 YTHDC1 YWHAH ZBTB4 ZCCHC2 ZEB2 ZFAND6 ZFP36L1 ZFYVE16 ZNF175 ZNF219 ZNF22 ZNF24 ZNF267 ZNF3 ZNF326 ZNF451 ZNF521 ZNF580 ZNF600 ZNF704 ZNF77 ZNF778 ZSCAN9 ZSWIM6
Column: 41467_2024_45691_MOESM5_ESM.xlsx-G1_cell_LSCBlast_marker_genes-Unnamed_3

Genes (249): ABCB1 ABHD17B ACTB ACTG1 ACTR3 ADD1 ADGRE2 AFF4 AFTPH AKIRIN1 AMD1 ARAP2 AREG ARHGAP25 ARID4A ARL6IP5 ARRDC2 ASAH1 ATF7IP2 B3GNT2 B3GNT5 BAALC BCL11A BCLAF1 BMP3 BRD2 BRI3 BTG2 BZW2 CBX4 CCNL1 CCNT2 CD34 CD47 CD52 CD53 CD74 CD83 CD96 CD99 CDC40 CDK6 CEBPD CHD4 CLN8 CMTM6 CNOT2 CREG1 CXCL8 CXXC5 CYTIP DBI DDX3X DGKD DNAJA1 DNAJB1 DNAJB6 DSC2 DUSP1 DUSP10 DUSP5 DYNC1H1 EDEM1 EIF4A2 EIF4G2 EIF5 FAM76B FAM91A1 FKBP5 FMNL1 FTL FUS GADD45B GALNT2 GBP4 GGNBP2 GLS GNA13 GPBP1 H3-3B HCST HLA-DMA HLA-DMB HLA-DPB1 HLA-DQA1 HLA-DQB1 HLA-DRA HLA-DRB1 HMGN3 HNRNPA2B1 HNRNPC HNRNPH3 ID2 IER2 IFRD1 IKZF1 IRF1 IRS2 ISG20 ITGA4 ITM2A ITM2B JMJD1C JUNB KAT6A KLF10 KLF13 KLF2 KMT2E KPNA6 KRAS LAPTM5 LMO2 LPAR6 LUC7L3 LUZP1 MACROH2A1 MAN1A1 MAP2K3 MAP3K8 MAX MBNL1 MCL1 MED13L MFNG MIDEAS MIS18BP1 MLXIP MREG MSN MT-ATP8 MT-CO1 MT-CO3 MYLIP NCOA7 NFKBIA NFKBID NHERF1 NPC2 NPR3 NRIP1 NUFIP2 NUP50 OAZ2 ORAI2 P2RX5 PABPC1 PABPN1 PAN3 PAX5 PCF11 PCM1 PDE4B PDE4DIP PELI2 PGAM5 PHF3 PHIP PIK3R1 PIM3 PLAC8 PLP2 PNN POU4F1 PPHLN1 PPP1R10 PPP1R18 PPP2R5C PPP4R3A PTP4A2 RAB18 RANBP2 RBM25 RBM38 RCC2 REL RGS10 RGS2 RGS9 RIF1 RILPL2 RIPK2 RIPOR2 RNF125 RNF144B ROCK1 RSRC2 RSRP1 RTN4 SATB1 SBDS SDE2 SECISBP2L SERINC5 SERTAD2 SH2D1A SIX3 SLBP SLC38A1 SLC38A2 SMAP2 SMARCA2 SMCHD1 SMIM3 SNRPA1 SOD2 SON SORL1 SREK1 SRSF10 SRSF11 SRSF2 STOM STRBP SYNCRIP SZRD1 TAOK3 TAPBP TARDBP TBL1XR1 TGFBRAP1 TNFRSF14 TOB1 TOB2 TOPORS TOR1AIP2 TPM4 TRA2A TRA2B TSC22D3 TWF1 TXNIP TYROBP UBE2D3 UPF2 WTAP YBX3 YPEL5 YTHDF2 YTHDF3 YWHAZ YY1 ZBTB16 ZBTB8A ZC3HAV1 ZDHHC20 ZFC3H1 ZFP36 ZFP36L2
Column: 41467_2024_45691_MOESM5_ESM.xlsx-G1_cell_LSCBlast_marker_genes-Unnamed_4

Genes (149): AGPAT2 AIF1 APEX1 APLP2 ARHGDIB ARID3A ASPH ATP5MC2 ATP5MJ AZU1 BRK1 C1QBP C1QTNF4 CALR CAT CFD CLEC11A CORO1A COX5A CSF3R CSTB CYBA CYC1 DDOST EEF1B2 EIF2S2 ELANE ENO1 ERP29 ETHE1 FAM162A FYB1 GAPDH GNA15 GPI GSDMD GSTP1 GYPC HILPDA HINT1 HK2 HLA-DPA1 HLA-DRA HLA-DRB5 HMGB2 HSP90AB1 HSP90B1 HSPA5 HSPA8 IMPDH2 ITM2C KDM3A LCP1 LDHA LYZ MANF MAP4K2 MAPKAPK3 MCRIP2 MIF MIMS1 MKNK2 MPC2 MPO MZT2A NDRG1 NDUFB9 NDUFC2 NME4 NPM1 NPW NUCB2 OSTC P4HA1 P4HB PDIA3 PDK1 PDLIM1 PGAM1 PGK1 PGLS PLEK PLIN3 POLR2H PPA1 PPIA PRSS57 PRTN3 RPL10A RPL12 RPL14 RPL18A RPL19 RPL22 RPL23 RPL23A RPL28 RPL29 RPL3 RPL36 RPL41 RPL7A RPL8 RPLP0 RPLP1 RPLP2 RPS12 RPS14 RPS15 RPS18 RPS19 RPS2 RPS21 RPS23 RPS24 RPS25 RPS27A RPS28 RPS3 RPS5 RPS6 RPS8 RPSA S100A4 SAP30 SCCPDH SERPINB1 SLC25A37 SLC25A5 SMIM24 SNRPD1 SNRPF SPI1 SUCNR1 SYNGR1 TBCA TENT5A TFRC TKT TMEM256 TPI1 TRH UBE2N UQCRB UQCRH VAMP8 VIM ZNF511 ZYX
Column: 41467_2024_45691_MOESM5_ESM.xlsx-G1_cell_LSCBlast_marker_genes-Unnamed_5

Genes (50): AKR1B1 ANXA1 ARHGEF1 C2orf66 CA1 CCNA1 CDK15 CXCL2 CXCL8 CYC1 ESAM ETS2 FCER1A FHL2 GATA2 H1-4 H2AC16 H2AC8 H2BC11 HBA2 HBM HDC HES6 HPGDS ID3 IL17RB IL5RA KCNMA1 KLF7 MAML3 MS4A3 MS4A4E NR4A1 PLAUR PNO1 RGS2 RPL7A S100A10 SLC26A2 SPAG9 STARD4 STMN1 TCN1 TINAGL1 TPPP3 TPSAB1 TPSB2 UBE2S UGT2B11 USP14
Column: 41467_2024_45691_MOESM5_ESM.xlsx-G1_cell_LSCBlast_marker_genes-Unnamed_7

Genes (252): ACSM3 ADISSP ADRA2C AHCY ALB APEX1 APP ATF3 ATF7IP2 AZU1 BAALC BZW2 C1QTNF4 CALR CANX CAV1 CBX4 CCNB1IP1 CCNG1 CCT2 CCT3 CCT5 CCT6A CD24 CD34 CD38 CD74 CD79A CD79B CDK6 CDKN1C CEACAM4 CEBPD CKAP2 CLEC11A CLNS1A CORO1A CPXM1 CSF3R CSTA CTSS CYTL1 DDX46 DEK DMAC1 DPEP3 DUT EBPL EEF1A1 EEF1B2 EGFL7 EIF1AY EIF2S3 EIF3A EIF3E ELANE ENO1 EPCAM FABP5 FARSA FCGRT FRAT1 GALK1 GALNT1 GAPDH GCSH GGCT GLRX5 GNL3 GSN GSTP1 GYPC H1-3 H2AC17 H2BC5 H4C3 HAGHL HLA-DMA HLA-DMB HLA-DPA1 HLA-DPB1 HLA-DQA1 HLA-DQB1 HLA-DRA HLA-DRB1 HMGA1 HMGB2 HMGB3 HMGN1 HMGN2 HNRNPA1 HSP90AB1 HSPA8 HSPB1 HSPD1 HSPE1 IARS1 IER5L IGFBP7 IGLL1 IMPDH2 ISYNA1 ITM2A ITM2C KIF2A KLF4 KLF6 LARS1 LDHB LMAN1 LRRC75A LUC7L3 LYZ MACROH2A1 MAMDC2 MAN1A1 MARCKSL1 MDK MEF2C METTL26 MGST1 MGST2 MID1IP1 MIF MIS18BP1 MNMIP1 MPO MRPL3 MRPL4 MRPS2 MT-ATP6 MT-CO1 MT-CO2 MT-CO3 MT-CYB MT-ND2 MT-ND3 MT-ND4L MTDH NBL1 NCAM1 NHERF2 NIPSNAP1 NME1 NME4 NOL8 NOP56 NPM1 NPR3 NPW NUCKS1 NUCLEOLIN ODC1 OSTC PADI4 PAICS PARP1 PDCD5 PDE4B PDLIM1 PEBP1 PGK1 PHB1 PHB2 PLAC8 PLCG2 PLPPR3 PNN POU4F1 PPA1 PPIH PPP1R14A PPP1R14B PRDX2 PRDX3 PRKDC PRSS57 PRTN3 PRXL2A PSIP1 REST RETN RHOB RPL10A RPL13A RPL19 RPL23 RPL23A RPL26 RPL27A RPL3 RPL36 RPL37A RPL38 RPL5 RPL7A RPL9 RPS11 RPS14 RPS17 RPS18 RPS19 RPS20 RPS23 RPS25 RPS27A RPS29 RPS3 RPS3A RPS4X RPS4Y1 RPS6 RPUSD3 RSL1D1 S100B SDHC SEPTIN6 SERBP1 SERPINB1 SET SLC25A3 SLC25A5 SMIM24 SMS SNRPE SNRPF SOD2 SOX4 SPINK2 SPRY1 SRM SRP72 SRRM1 SRSF9 STMN1 STOML2 SYNGR1 TFPI TIMM13 TM7SF3 TNFRSF1A TNFSF13B TOMM22 TRH TTC3 TUBB TUFM UTF1 VDAC1 WEE1 XRCC5 ZC3H8
Column: 41467_2024_45691_MOESM5_ESM.xlsx-G1_cell_LSCBlast_marker_genes-Unnamed_8

Genes (194): ACSL4 AKAP12 AKR1B1 ALAS1 ALDH1A1 ALDH2 ALOX5AP ANXA1 ANXA5 APOL2 AREG ARID5B ATP2B1 ATP5MF BACE2 BASP1 BATF BCL2A1 BLVRB BTN3A2 C16orf54 C1orf162 C2 C5AR1 CALB2 CAPG CCL23 CCL3 CCL4L2 CD69 CD83 CFD CLU COMMD4 COTL1 CPA3 CRELD2 CREM CSF1 CST3 CST7 CTSC CTSD CTSG CTSH DHRS9 DNAJC3 DUSP4 DUSP6 EEA1 EGR1 ELF1 ELL2 ENPP3 EPAS1 EPSTI1 EXOSC4 FBXO6 FCER1G FKBP11 FOS GADD45B GCSAML HDC HIGD1A HPGD HPGDS HSP90AA1 HSP90B1 HSPA1A HSPH1 IER3 IFI16 IFI27 IFI27L2 IFI44L IFITM1 IL33R IL3RA IRF2BPL IRF7 ISG15 ITGB2 JUN KIT LAT LCP2 LGALS1 LGALS3 LIF LMNB1 LMO4 LTC4S LYAR MACIR MDM2 MIIP MLEC MRPL14 MRPL28 MRPL50 MRPS6 MS4A2 MS4A3 MS4A4E MT1F MX1 MX2 NCF1 NDUFAB1 NDUFB3 NKTR NRCAM NTRK1 OAS1 OAS3 OSM P2RY14 PARP9 PDIA3 PDIA4 PDIA6 PGAM1 PHACTR4 PHKG1 PKIG PKM PLA2G2A PLEK PLIN2 PLPP1 PNO1 PPIB PPM1N PPP1R15B PRELID1 PRELID2 PRKX PSMA5 PSMB8 PSMB9 PTGS1 PTGS2 PTX3 RAB27B RAB31 RAB33A RANGRF RBM39 RGS1 RGS13 RGS2 RNASE2 RNASET2 RSAD2 S100A11 S100A6 S100P SDF2L1 SERPINB2 SGK1 SLAMF1 SLC3A2 SLC6A6 SMIM1 SNRPA SOCS2 SQLE SRSF7 SSR4 ST3GAL4 STARD4 STXBP6 TCN1 TENT5A TIAM2 TIMP1 TMEM14B TMEM176A TMEM176B TNFSF10 TOB1 TPSAB1 TPSB2 TPSD1 VASP VIM VSTM1 VWA5A WARS1 XAF1 ZFP36 ZFP36L1 ZNRD2
Column: 41467_2024_45691_MOESM5_ESM.xlsx-G1_cell_LSCBlast_marker_genes-Unnamed_9

Genes (80): ACSM3 ALOX5 ARHGEF1 ARRDC3 BBC3 BHLHE40 BMP3 BTG1 BTG2 C2orf66 CD69 CDC42EP3 COL14A1 CPA3 DDIT4 DNAH8 DNTT DUSP5 EBF1 FOS FOSL2 FTH1 GATA2 GDF11 H1-0 H1-2 H1-4 H2AC20 H3-3B H4C3 HBA1 HBA2 HBB HBD HDC HMGB1 HNRNPAB HPGD ID2 IL5RA JUN KLF10 KLF9 LMNA LMO4 LST1 LTB MACROD2 MAP3K8 MARCKSL1 MCL1 MDK MS4A3 MS4A4E MTSS1 NFKBID NR4A2 NTRK1 PIM1 PLIN2 PPP1R15A PTMA PTMS RB1CC1 RGS2 S100A10 S1PR1 SOD2 SOX4 SPINK4 SPTBN1 TMEM70 TPSAB1 TPSB2 TSPYL2 TUBA1A TXNIP VIM ZBTB20 ZFP36L1
Column: 41467_2024_45691_MOESM5_ESM.xlsx-G1_cell_LSCBlast_marker_genes-Unnamed_11

Genes (60): ACTB AHNAK ANXA1 ANXA2 ARID5B ATF3 BTG2 CAPN2 CAST CD34 CD52 CD68 CD69 CD83 CRIP1 CRIP2 CST3 CXCL8 DBI DUSP1 EMP3 FTH1 FTL GLIPR1 HLA-DPA1 HLA-DQA1 HLA-DRB1 HMGN3 HSPA8 IER2 IRF1 ISG20 ITM2C KLF2 LGALS1 LIMS1 LMNA MTSS1 MTURN NFKBIA NHERF2 NRP2 PDLIM1 PLP2 PMAIP1 RAB11FIP1 RAB13 RHOB RRAS S100A10 S100A4 S100A6 S1PR4 SAT1 SEPTIN11 TAGLN2 TPPP3 TPSAB1 TSC22D1 VIM
Column: 41467_2024_45691_MOESM5_ESM.xlsx-G1_cell_LSCBlast_marker_genes-Unnamed_12

Genes (207): ACAT1 ADISSP ADRM1 AGTRAP AIF1 AKR7A2 ANP32A APEX1 APLP2 ATP5F1B ATP5MC1 ATP5MC3 ATP5MF AURKAIP1 AZU1 BEX1 BSG C1QBP C1QTNF4 CALR CANX CAT CCT2 CCT3 CCT5 CCT7 CD38 CDK4 CFD CHID1 CITED2 CITED4 CKLF CKS2 CLEC11A CLNS1A CNBP CNPY2 COMT CORO1A CSF3R CST7 CSTA CYTL1 DCXR DNPH1 DPP7 DUSP6 DUT EBNA1BP2 ECHS1 EEF1B2 EGFL7 ELANE EMID1 ENO1 EPRS1 ERH FABP5 FBL FKBP11 FKBP4 FUOM GADD45GIP1 GCSH GGCT GPI GSN GSTP1 GTSF1 GYPC H2AZ1 HDAC1 HMGB2 HMGN2 HOMER3 HSP90AB1 HSP90B1 HSPD1 HSPE1 IFITM2 IFITM3 IGFBP7 IGLL1 IMPDH2 ISOC2 KIT LAGE3 LCP1 LDHA LDHB LRPAP1 LRRC75A LSM7 LYZ MATK METTL26 MGST1 MLEC MPO MRPL12 MRPL3 MRPL51 MRPL52 MSRB2 MT-ND1 MT-ND5 MYDGF MZT2A NAA38 NAP1L1 NASP NDUFA2 NDUFAF2 NDUFAF8 NDUFB1 NDUFB11 NDUFB2 NDUFS6 NHP2 NME1 NME4 NOP56 NPM1 NPW NUCB2 NUDC P4HB PA2G4 PAICS PARP1 PCLAF PDCD5 PDIA3 PDIA6 PGK1 PHB1 PHPT1 PLAC8 PLEK PLPPR3 PLTP PPA1 PPIB PRDX1 PRDX2 PRKDC PRMT1 PROK2 PRSS21 PRSS57 PRTN3 PSMA5 PSMA7 PSME2 PTGES3 RANBP1 RNASE2 RNASEH2B RNASEH2C RPA3 RPL13A RPL18A RPL21 RPL22L1 RPL23 RPL23A RPL27A RPL3 RPL35 RPL37A RPLP1 RPLP2 RPS11 RPS16 RPS17 RPS18 RPS2 RPS21 RPS3 RPS5 S100B SAP30 SCCPDH SDF2L1 SERBP1 SFXN4 SLC25A1 SMIM24 SOD1 SRM SSRP1 STMN1 SYNGR1 TM7SF3 TMED9 TNFSF13B TOP2B TPI1 TRH TUFM UBL5 UQCR10 UQCRQ VAMP8 VDAC1 XRCC5
Column: 41467_2024_45691_MOESM5_ESM.xlsx-G1_cell_LSCBlast_marker_genes-Unnamed_13

Genes (8): ATF4 FOS FOSB GAPDH JUN JUNB JUND VEGFA
Column: 41467_2024_45691_MOESM9_ESM.xlsx-8A-JUNB

Paper: PMC10867020
